Paper: PMC7734287
Source: Rummagene, which extracts columns of genes from supplementary tables. Genes are given as human symbols even where the study used another organism, and not in the table's order.

Column: Table_1.docx-2-Gene
Caption: Diego, CA, USA, and one scrambled siRNA was designed as a negative control ( **Table S1**)  Click here for additional data file
Genes (23): CXCL10 FOXQ1 CXCL6 CXCL2 CCL2 CXCL12 CCL19 IL6 TNF CCL21 CXCL8 CXCL1 IL1R1 CCL3 CCL22 IL1B CCL5 TNFRSF11B GAPDH CCL17 CXCL5 CXCL11 IL2RB

Column: Table_1.docx-3-Gene_Symbol
Caption: Diego, CA, USA, and one scrambled siRNA was designed as a negative control ( **Table S1**)  Click here for additional data file
Genes (33): BLNK GPA33 DUOX2 TCF24 MORN5 ITM2B S100A8 GDF6 FAXDC2 C3 SERPINI1 REPS2 SUPT20HL2 ZNF879 IL1B VPS53 SFTPB CCL20 DUOXA2 SLC39A8 VTCN1 FMR1NB ALDOC GRK1 SHE SPOCD1 MYBPH COXFA4L3 SAMTOR XIAP ESS2 ANGPTL4 FOXQ1
